Paper: PMC9164040
Source: Rummagene, which extracts columns of genes from supplementary tables. Genes are given as human symbols even where the study used another organism, and not in the table's order.

Column: cimb-44-00149.nxml--Factors
Caption: In order to give a clear description, the factors discussed here are summarized in **Table 1**  Functions of the factors in the specific stages of OL developmentHDACWNTGPR17GPR56LINGO-1TG2ERK1/2GPR37OLIG2ZEB2SOX10-MYRFAKT-mTORDDIT4NRG1TTRBDNFFGF2GlcNAcJAM2NG2NOTCH1NPC1N-WASPPAD2PDEPKD1PRMT5SOX2SHH
Genes (22): ADGRG1, ALDH7A1, CSPG4, NRG1, DDIT4, OLIG2, BDNF, HDAC9, PRMT5, FGF2, JAM2, GPR17, TTR, NOTCH1, NPC1, PKD1, SOX2, PADI2, SHH, ZEB2, WASL, GPR37
